Gene lists read by software from the paper's tables and supplementary files (Rummagene). Names were converted to human gene symbols, whatever the organism studied; row order is not kept.

Genes (31): B2M, B4GALT1, BAX, BCL2, CASP3, CASP7, CCL2, CXCL8, EFNB1, EFNB2, EGF, EGFR, EPHB2, HLA-DMA, HLA-G, HPRT1, IFI6, IFNGR1, IL10, IL18, IL6, NFKB1, NFKB2, PPIB, SLC15A1, SLC5A1, ST3GAL1, TLR2, TLR5, TNF, TP53
Column: 13099_2024_644_MOESM1_ESM.docx-2-Gene

Genes (7): B4GALT1, CCL2, EGFR, HPRT1, IL6, SDHA, ST3GAL1
Column: 13099_2024_644_MOESM1_ESM.docx-3-Gene

Paper: PMC11406839
